Source: Rummagene, which extracts columns of genes from supplementary tables. Genes are given as human symbols even where the study used another organism, and not in the table's order.

Genes (25): TNFSF11 TPM3 LILRA5 FABP3 DCC FABP1 GDF15 KRT19 RBP2 LGALS4 FABP2 ANXA10 SMPD1 IL33R MMP12 CHI3L1 EFNA4 CNTN5 TFF1 RBFOX3 PIGR CD2 IGFBP1 CCL25 SPINK6
Column: 41538_2026_963_MOESM2_ESM.xlsx-ST14-Supplementary_Table_14_Associations_of_BHOD-related_proteins_with_osteoporosis

Paper: PMC13687097
